Paper: PMC5411177
Gene lists read by software from the paper's tables and supplementary files (Rummagene). Names were converted to human gene symbols, whatever the organism studied; row order is not kept.

Column: v1.xml-Table_3-Gene
Genes (7): APOA1 C1QL3 PTK7 RFX4 SND1 SRD5A2 ZFAND3
